Source: Rummagene, which extracts columns of genes from supplementary tables. Genes are given as human symbols even where the study used another organism, and not in the table's order.

Genes (1646): AAK1, ABAT, ABCA1, ABCB7, ABCB9, ABCE1, ABCF1, ABHD14B, ABHD18, ABHD2, ABL1, ABL2, ACAT2, ACBD5, ACSL1, ACSL3, ACSL4, ACTA2, ACTL8, ACTN4, ACTR3, ACVR1B, ADAM10, ADAM17, ADAM19, ADAMTS5, ADAR, ADI1, ADIPOR2, ADM, ADNP, AEBP2, AFTPH, AGFG1, AGO1, AGO2, AGPAT3, AGPAT5, AHNAK, AHR, AHRR, AIMP1, AJUBA, AK2, AKAP10, AKAP11, AKAP8, ALCAM, ALDH9A1, ALG10B, ALG9, ALKBH1, AMACR, AMIGO2, ANAPC5, ANKHD1-EIF4EBP3, ANKIB1, ANKRD10, ANKRD11, ANKRD28, ANKRD50, ANKRD52, ANKS1A, ANO10, ANO3, ANO6, ANP32B, AP1S3, AP2B1, AP2M1, APP, APPL1, APPL2, ARAF, ARCN1, ARF6, ARFGEF1, ARHGAP1, ARHGAP32, ARHGAP35, ARHGEF1, ARHGEF12, ARID5B, ARIH1, ARK2N, ARL4C, ARL6IP6, ARMC8, ARMCX3, ARMH4, ARPP19, ARRDC3, ARSJ, ASAP1, ASB7, ASCC2, ASCC3, ASXL2, ATAD2B, ATE1, ATG16L1, ATL3, ATOSB, ATP11A, ATP11B, ATP13A3, ATP1A1, ATP1B1, ATP1B3, ATP5F1A, ATP6V1B2, ATP7B, ATP9A, ATPAF1, ATXN1L, ATXN7L3B, AURKAIP1, AVL9, AXIN1, B2M, B3GALT6, B3GNT2, B3GNT5, B4GALT1, BACE2, BACH1, BAG3, BAG4, BAG5, BAMBI, BARD1, BAZ1A, BAZ1B, BAZ2B, BBX, BCL2L12, BCL6, BCL7B, BEND4, BFAR, BHLHE22, BHLHE40, BID, BIRC6, BLM, BLOC1S2, BLTP3A, BMP2K, BMPR2, BNC2, BNIP1, BNIP2, BOD1, BORA, BPNT2, BPTF, BRCA1, BRD2, BRD7, BRI3BP, BRWD1, BSDC1, BSG, BTAF1, BTBD10, BTBD3, BTBD7, BTBD9, BTG1, BTG2, C12orf76, C18orf54, C1GALT1, C1S, C2CD2, C2CD5, C2orf69, C4orf46, C5orf24, C6orf120, C6orf47, C6orf62, C9orf152, CA13, CA2, CAB39L, CACNA1C, CACNB4, CALCB, CALD1, CALM1, CAMKV, CAMSAP1, CAMSAP2, CAMTA1, CAND1, CANT1, CANX, CAP1, CAPN1, CAPN2, CAPZA1, CARNMT1, CASC3, CASP3, CAST, CASZ1, CBFB, CBLL1, CBX4, CBX5, CCDC117, CCDC14, CCDC28A, CCDC43, CCDC47, CCDC6, CCN2, CCNB1, CCNC, CCND2, CCNE1, CCNE2, CCNF, CCNK, CCNP, CCNT2, CCSER2, CD200, CD2AP, CD46, CD59, CD82, CD93, CDC23, CDC27, CDC50A, CDC5L, CDC6, CDH1, CDH2, CDK12, CDK6, CDK8, CDKL5, CDKN1A, CDKN1C, CDS1, CDV3, CEACAM6, CEBPG, CELF1, CELSR1, CELSR2, CEMIP2, CEP104, CEP126, CEP20, CEP55, CEP97, CEPT1, CERS6, CFL2, CFLAR, CHAC1, CHAF1A, CHD1, CHD2, CHD4, CHD5, CHD7, CHEK1, CHERP, CHFR, CHIC1, CHML, CHORDC1, CHST2, CHST3, CHSY1, CIBAR1, CIP2A, CKAP4, CKAP5, CKS2, CLDN12, CLEC14A, CLIC4, CLN8, CLTC, CMIP, CMPK1, CNBP, CNEP1R1, CNIH1, CNOT2, CNOT4, CNOT6, CNOT6L, CNOT9, COASY, COG5, COG8, COL12A1, COL19A1, COL1A2, COL4A2, COMMD8, COPB1, COPS2, COPS4, CORO1C, COX10, COX4I1, COX5A, CPD, CPEB2, CPEB3, CPEB4, CPOX, CPSF2, CPSF3, CPSF6, CPSF7, CREBL2, CREBRF, CREBZF, CRIM1, CRK, CSRNP2, CSRP1, CSTF2, CTBP1, CTC1, CTDSPL, CTDSPL2, CTIF, CTNNAL1, CTNND1, CTPS2, CTR9, CTTN, CUX1, CWC25, CXADR, CYB5A, CYP51A1, CYRIB, DAAM1, DAB2, DAD1, DAP3, DARS1, DBR1, DCAF1, DCAF12, DCAF7, DCBLD1, DCPH1, DCTN5, DDB1, DDI2, DDIAS, DDIT4, DDX17, DDX3X, DDX3Y, DDX43, DDX5, DDX52, DDX6, DENND4A, DENND4C, DENND5A, DENND5B, DENND6A, DERL1, DERL2, DESI1, DEXI, DFFB, DGKE, DHCR24, DHX15, DHX33, DHX36, DIAPH1, DIAPH2, DICER1, DLG5, DNAAF4, DNAJA1, DNAJA2, DNAJB1, DNAJC11, DNAJC13, DNAJC21, DNMBP, DNMT1, DNMT3B, DOCK7, DOCK9, DSCC1, DSEL, DSG2, DSP, DST, DTD2, DVL3, DYNC1H1, DYRK1A, DYRK2, E2F3, E2F7, EAPP, EARS2, ECPAS, EDEM3, EEA1, EEF1B2, EEF2, EEIG2, EFCAB14, EFEMP1, EFR3A, EFTUD2, EID2, EIF1, EIF2AK3, EIF2S1, EIF2S3, EIF3D, EIF3I, EIF4A2, EIF4EBP2, EIF4G1, EIF4G2, EIF4G3, EIF5, EIF5A, ELAVL2, ELK4, ELMO1, ELOVL6, ELP1, EMC10, EML4, EMP2, ENPP2, ENPP4, EP300, EP400, EPAS1, EPC1, EPC2, EPG5, EPHA2, EPHA4, EPM2AIP1, EPS15, ERGIC1, ERI1, ERI2, ERICH1, ERLIN1, ERO1B, ESR1, ESRP1, ETF1, ETNK1, ETS2, ETV3, EXD2, EXOC5, EXOC8, EYA3, EZH2, EZR, FAABTP, FAF2, FAM120A, FAM177A1, FAM20B, FAM217B, FAM220A, FAM32A, FAM78A, FAM8A1, FAN1, FANCF, FASN, FAT1, FBN1, FBN2, FBRSL1, FBXL19, FBXL20, FBXO11, FBXO21, FBXO28, FBXO45, FBXW2, FER, FERRY3, FGF9, FGFR1OP2, FHIP1A, FHIP2A, FIP1L1, FITM2, FLOT2, FLVCR1, FN1, FNDC3B, FNIP1, FNIP2, FOCAD, FOS, FOSL2, FOXA1, FOXO3, FRAT2, FRK, FRMD4B, FSTL5, FUBP3, FUS, FUT8, FXR1, FXYD3, FZD3, FZD6, G3BP1, G3BP2, GAB1, GALNT1, GALNT10, GALNT2, GALNT3, GAN, GAPDH, GBP1, GBP3, GCLC, GDAP1, GDE1, GEN1, GFRA1, GGA2, GGA3, GGCX, GGNBP2, GIGYF1, GIMAP4, GIT2, GJA1, GLG1, GMDS, GMFB, GNB1, GNG11, GNG12, GNL2, GNPNAT1, GNPTAB, GOLM1, GOLPH3, GOT2, GPALPP1, GPR107, GPR180, GPR75-ASB3, GRB10, GREB1, GRHL2, GRK2, GRK3, GSDMB, GSE1, GSK3B, GSPT1, GSTO2, GTF2A1, GTF2I, GTF3A, H2AC18, H2AC19, H2AC25, H3-3B, H3-5, H4C1, H4C11, H4C12, H4C13, H4C14, H4C15, H4C16, H4C2, H4C3, H4C4, H4C5, H4C8, H4C9, HACD2, HAPSTR1, HARS2, HAUS1, HDAC2, HDGF, HEATR5A, HEATR5B, HECTD1, HECTD4, HELB, HELLS, HELZ, HES1, HES3, HGF, HIP1, HIPK1, HIPK2, HIPK3, HLA-A, HLTF, HMGA1, HMGA2, HMGCS1, HMGN1, HNRNPA0, HNRNPA2B1, HNRNPH1, HNRNPU, HNRNPUL1, HOMER1, HOXA5, HOXA9, HOXB6, HOXC8, HOXD13, HP1BP3, HPF1, HSBP1, HSD17B12, HSP90B1, HSPA12A, HSPA13, HSPA4L, HSPA8, HSPA9, HSPD1, HTATIP2, HTT, HUWE1, IARS1, IBTK, ICE1, ID3, IDH1, IER5L, IFNB1, IFRD1, IGF1R, IGF2R, IGFBP3, IGSF3, IL24, IL6, ILRUN, IMPDH1, IMPG2, ING1, INHBA, INHBB, INSIG1, INTS14, IPMK, IPO5, IPO7, IPPK, IQGAP1, IREB2, IRF1, IRF2, IRF2BP2, IRF2BPL, IRF4, IRS1, ITGA6, ITGA8, ITGB3, ITGBL1, ITPK1, ITPRID2, ITPRIP, ITSN1, JADE1, JAK1, JPT1, JUN, KBTBD2, KCNE4, KCNK1, KCTD5, KDELR1, KDM5B, KDM5C, KHDRBS1, KHNYN, KIAA0319L, KIAA1143, KIAA1191, KIAA2013, KIF13A, KIF18A, KIF1B, KIF2A, KIF3B, KIF5B, KIF5C, KIFBP, KLF11, KLF12, KLF3, KLF6, KLF9, KLHDC10, KLHL15, KLHL23, KLHL24, KLHL42, KLHL8, KMT2A, KMT2C, KMT2D, KMT5A, KNL1, KPNA1, KPNA2, KPNA3, KPNA6, KSR2, KTN1, KYNU, LAMC1, LANCL1, LAPTM4A, LARP1, LARP4, LARP4B, LASP1, LATS2, LCOR, LDAF1, LENG8, LGR4, LGR5, LIF, LIMD1, LINS1, LIPT1, LIX1L, LMAN1, LMBR1, LMO7, LNPEP, LRP12, LRP2, LRP6, LRRC1, LRRC58, LRRC8B, LRRTM4, LSM11, LTBP1, LTV1, LUZP1, LYST, MAB21L1, MACF1, MAGI3, MAML1, MANEAL, MANSC1, MAP1B, MAP2, MAP3K2, MAP4K3, MAP7, MAPK14, MAPK1IP1L, MAPK6, MAPK8, MAPK9, MAPKAP1, MARK1, MAST4, MASTL, MAT2A, MAT2B, MATR3, MCL1, MCM3AP, MCM6, MCUR1, MDH1, MDM2, MDN1, MED12, MED13, MED14, MED28, MED31, MEF2A, MEPCE, MESD, MEST, METAP1, METAP2, METTL14, MEX3B, MEX3C, MFHAS1, MGAT2, MGAT4A, MIB1, MICAL3, MIEF1, MIER2, MIER3, MINK1, MKNK2, MLF2, MLLT3, MMGT1, MMP14, MMP16, MMRN1, MN1, MON2, MRPL15, MRPL2, MRPL51, MSH6, MSL1, MSL3, MSMO1, MSRB2, MT-ATP6, MT-CO1, MT-CO3, MTAP, MTARC1, MTDH, MTF2, MTFR1, MTMR12, MTMR4, MTMR9, MTPN, MTRF1, MTRF1L, MTX2, MYBBP1A, MYBL2, MYC, MYH10, MYO10, MYO9A, MYOF, MYPOP, N4BP2L2, NAA15, NAA25, NABP1, NAP1L1, NAP1L5, NBN, NCAPD3, NCEH1, NCOA2, NCOA4, NDEL1, NDST2, NDUFV1, NEK6, NEMP1, NET1, NFIA, NFIB, NHLRC2, NHSL3, NIFK, NIPA1, NKIRAS2, NKX2-5, NLN, NMT1, NOL10, NOP9, NOS2, NPC2, NPEPPS, NPR3, NPTX1, NR1D2, NRAS, NRP1, NSA2, NSD1, NSF, NSUN2, NTN1, NTN4, NUAK1, NUAK2, NUCB2, NUCKS1, NUDT12, NUDT19, NUFIP2, NUP153, NUP188, NUP205, NUP210, NUP58, NXPE3, OAS2, OAS3, ODR4, OGT, OLA1, ONECUT2, OR51E2, ORC6, OSBPL11, OSBPL8, OTUB2, OTUD1, OTUD4, OXNAD1, P4HA1, PACC1, PAICS, PAK1, PAK3, PANK3, PAPSS2, PARD6B, PARP11, PARP14, PBRM1, PBX1, PCBP2, PCDH18, PCDH7, PCGF6, PCM1, PCMT1, PCNX1, PCYT1A, PDCD10, PDE12, PDE4D, PDE4DIP, PDE7A, PDE8A, PDE8B, PDGFC, PDHX, PDIA6, PDLIM5, PDS5A, PDXK, PDZD8, PEA15, PECAM1, PEDS1, PELI2, PEX13, PFKFB2, PGAP1, PGK1, PGR, PGRMC2, PHAF1, PHB2, PHF10, PHF11, PHF21A, PHF3, PHIP, PHLDA1, PHLDB2, PHTF2, PHYHIPL, PIDD1, PIGT, PIK3C2A, PIK3C3, PIK3R3, PIK3R4, PIKFYVE, PIM1, PIM3, PIP4K2B, PISD, PJA2, PKD2, PKMYT1, PLA2G12A, PLAG1, PLCB1, PLEKHA3, PLEKHA8, PLEKHB2, PLXND1, PM20D2, PMAIP1, PMEPA1, PMFBP1, PNO1, PNRC1, POFUT1, POLE3, POLR1B, POLR1E, POLR1F, POLR2M, POLR3G, POMK, PON2, POP4, POU2F1, PPFIA1, PPIA, PPM1A, PPM1D, PPP1CB, PPP1CC, PPP1R10, PPP1R15B, PPP1R2, PPP1R3D, PPP1R8, PPP1R9B, PPP2CA, PPP2R1B, PPP2R5A, PPP2R5C, PPP3R1, PPP4R3A, PPP4R3B, PPP6C, PPP6R2, PRDX3, PRKAA1, PRKAB2, PRKACA, PRKAG1, PRKCD, PRKCSH, PRKDC, PRLR, PRORP, PRP4K, PRPF38B, PRPF39, PRPF40A, PRR11, PRR5L, PRRC2B, PRRC2C, PRSS23, PRTG, PRUNE2, PSAT1, PSD3, PSMA1, PSMA3, PSMB1, PSMB2, PSMC3IP, PSMD12, PSME4, PTBP2, PTCD3, PTCHD1, PTEN, PTER, PTGES3, PTGS2, PTK2, PTP4A1, PTP4A2, PTPMT1, PTPN1, PTPN11, PTPN12, PTPN3, PTPN4, PTTG1, PTX3, PUM3, PURA, PURB, PXDC1, PYGO1, QKI, QSER1, RAB18, RAB21, RAB3B, RAB5IF, RABGAP1, RAC1, RAD21, RAD51AP1, RAI14, RANBP9, RAPGEF5, RASA1, RASAL2, RASSF2, RASSF3, RB1, RBAK, RBM12, RBM12B, RBM14, RBM28, RBM39, RBM48, RBM5, RBPJ, RC3H2, RCBTB1, RCC1L, RCN2, RCOR1, RDH14, REEP3, REEP4, RESF1, REST, RETREG2, RETREG3, REV3L, RFT1, RFWD3, RFX7, RGMB, RHOB, RHOBTB1, RHOBTB3, RHOU, RLF, RMDN1, RND2, RNF103, RNF11, RNF141, RNF19A, RNF213, RNF217, RNF38, RNF6, RNMT, RO60, ROBO1, ROCK2, RPL13, RPL13A, RPL37, RPS24, RPS26, RPS27A, RPS6KB1, RRM1, RRM2, RSF1, RSL24D1, RSPRY1, RSRC2, RSU1, RTKN2, RTN3, RTRAF, RUFY2, RWDD3, RYBP, S100PBP, SACK1D, SACS, SAMD11, SAP30BP, SASH3, SATB1, SCAF11, SCAMP1, SCD, SCFD1, SCRN1, SDCBP, SDE2, SDR39U1, SEC23A, SEC24A, SEC24B, SEC24C, SEC31A, SEC63, SEL1L, SELENOI, SELENOT, SEMA6D, SEPTIN10, SERBP1, SERINC1, SERP1, SESN3, SET, SETD2, SETDB1, SETX, SF3A3, SF3B1, SF3B3, SFMBT1, SFPQ, SFT2D2, SFT2D3, SFXN1, SGMS2, SGPL1, SGTB, SH3BGRL, SH3BP4, SH3D19, SH3GLB1, SH3RF1, SHC2, SHE, SHFL, SHOC2, SHTN1, SIK1, SINHCAF, SIPA1L1, SKI, SKIL, SKP1, SLAMF7, SLC16A1, SLC16A12, SLC16A6, SLC19A2, SLC20A1, SLC22A23, SLC23A2, SLC25A12, SLC25A13, SLC25A17, SLC25A24, SLC25A30, SLC25A36, SLC25A5, SLC2A3, SLC30A6, SLC30A7, SLC35A4, SLC35B4, SLC35G1, SLC38A1, SLC38A2, SLC39A1, SLC39A10, SLC41A1, SLC44A1, SLC44A2, SLC4A7, SLC5A3, SLC61A1, SLC6A15, SLC6A6, SLC6A8, SLC71A1, SLC7A1, SLC7A11, SLC7A2, SLC7A5, SLC9A2, SLFN12, SLK, SMAD1, SMAD4, SMAD5, SMARCA2, SMARCA5, SMARCAD1, SMC4, SMG1, SMIM13, SMURF2, SNAI1, SNAPC5, SNTB2, SNX14, SNX16, SNX5, SOCS3, SOCS5, SOCS7, SON, SOS1, SOX11, SOX4, SOX5, SOX7, SP1, SPATS2, SPCS3, SPIN1, SPOPL, SPSB1, SPTBN1, SPTSSB, SRCAP, SREK1IP1, SRF, SRFBP1, SRGAP1, SRP19, SRP72, SRP9, SRPX, SRRM2, SRSF11, SRSF2, SSH2, STARD9, STAT3, STAU2, STIP1, STK35, STK4, STMN1, STOM, STRADB, STRBP, STT3B, STX11, STX16, STX17, STYX, SUB1, SUGP2, SUZ12, SWAP70, SYDE2, SYNE2, SYNJ2BP, SYNM, SYTL2, TAB2, TACC2, TAF13, TAF2, TAF5, TAF8, TAOK3, TASOR, TBC1D13, TBC1D15, TBC1D16, TBC1D30, TBC1D4, TBCC, TBL1XR1, TCAIM, TCP1, TCP11L1, TEAD1, TENT4A, TENT5C, TET1, TET2, TET3, TEX10, TFAM, TFAP2A, TFIP11, TFRC, TGFBR2, TGS1, THAP5, THOC1, THOC2, THRB, THUMPD1, TIMCC, TIMM10B, TIMM17A, TIMM8A, TKT, TLCD4, TLK1, TM9SF3, TMBIM4, TMCC1, TMCC3, TMED10, TMED8, TMEM106B, TMEM126B, TMEM132D, TMEM150C, TMEM167B, TMEM170A, TMEM170B, TMEM179B, TMEM192, TMEM248, TMEM268, TMEM64, TMEM86A, TMF1, TMTC3, TMX4, TNFRSF10B, TNFRSF21, TNKS2, TNPO1, TNPO3, TNRC6A, TNRC6B, TNRC6C, TNS3, TOB1, TOGARAM1, TOLLIP, TOMM20, TOP1, TOP2A, TOP2B, TOPBP1, TP53INP1, TPGS2, TPI1, TPP1, TPX2, TRAP1, TRAPPC10, TRAPPC2, TRAPPC4, TRIAP1, TRIM14, TRIM24, TRIM25, TRIM33, TRIM36, TRIM65, TRIP12, TRIQK, TRIR, TRNT1, TRPS1, TSC22D2, TSC22D4, TSG101, TSHZ3, TSKS, TSLIG3B, TSPAN13, TSPAN9, TSPYL1, TSPYL4, TTN, TTPAL, TUBG1, TUBGCP4, TUT1, TXLNA, TXLNG, TXN, TXNDC11, TXNDC15, TXNIP, TXNL1, TXNRD1, TYMS, TYW1, UACA, UBA2, UBE2A, UBE2D1, UBE2D2, UBE2D3, UBE2G1, UBE2K, UBE3C, UBE4A, UBFD1, UBN2, UBR3, UBR4, UBR7, UBTF, UBXN7, UFL1, UGCG, UGDH, UGGT1, UGT8, UHMK1, ULK1, URB2, URI1, USB1, USP1, USP10, USP25, USP48, USP7, USP9X, USPL1, UST, UTRN, VASP, VDAC1, VGLL4, VIM, VKORC1L1, VMA21, VPS13A, VPS13C, VPS37B, VTI1A, WAC, WAPL, WASHC4, WDFY2, WDFY3, WDR12, WDR26, WDR3, WDR33, WEE1, WIPF2, WNK1, WNT3A, WNT5A, WWP2, WWTR1, XPO4, XPO7, XPOT, XRCC5, YEATS4, YIPF4, YOD1, YPEL3, YTHDF1, YTHDF3, YWHAE, YWHAG, YWHAZ, YY1, ZBED4, ZBTB18, ZBTB33, ZBTB37, ZBTB38, ZBTB39, ZBTB43, ZBTB45, ZBTB6, ZC3H11A, ZC3H15, ZC3HAV1L, ZCCHC3, ZDHHC11B, ZDHHC18, ZDHHC20, ZDHHC6, ZEB1, ZFAND5, ZFAND6, ZFC3H1, ZFHX3, ZFHX4, ZFP36L1, ZFP36L2, ZFP90, ZFX, ZFYVE16, ZFYVE26, ZHX1, ZIC2, ZIC5, ZMIZ1, ZNF138, ZNF148, ZNF18, ZNF200, ZNF207, ZNF217, ZNF233, ZNF24, ZNF250, ZNF254, ZNF277, ZNF367, ZNF410, ZNF44, ZNF451, ZNF460, ZNF462, ZNF503, ZNF507, ZNF518B, ZNF521, ZNF551, ZNF585A, ZNF592, ZNF597, ZNF605, ZNF616, ZNF621, ZNF652, ZNF664, ZNF678, ZNF679, ZNF680, ZNF703, ZNF706, ZNF711, ZNF721, ZNF724, ZNF770, ZNF791, ZNF793, ZNF800, ZSCAN9, ZSWIM6, ZYG11B
Column: oncotarget-08-96154-s004.xls-Targets-LG-IEN_vs_NM-Unnamed_1
Caption: were related to ‘microRNAs in cancer’, ‘proteoglycans in cancer’, ‘hepatitis B’ and ‘cell cycle’ (**Supplementary Table 4**)

Genes (1426): ABCA13, ABCB1, ABCB7, ABCC10, ABCC3, ABCC5, ABCF1, ABCF2, ABHD17B, ABI2, ABL2, ACACA, ACBD5, ACLY, ACO1, ACOX1, ACOX3, ACP1, ACP2, ACSL3, ACSL4, ACTB, ACTG1, ACTR2, ACTR3, ACVR2A, ADAM10, ADAM23, ADCY6, ADGRB2, ADIPOR1, ADNP2, ADORA2B, ADSS2, AEBP2, AFDN, AGER, AGO1, AGO4, AGPAT1, AGPAT2, AGPAT3, AGRN, AHCTF1, AIG1, AIP, AKAP10, AKAP11, AKR1A1, AKT3, ALAD, ALCAM, ALDH18A1, ALDOA, ALS2, AMMECR1L, AMOT, AMOTL1, ANAPC13, ANKEF1, ANKH, ANKIB1, ANKRD12, ANKRD17, ANKRD23, ANKRD28, ANKRD36, ANKRD52, ANKS6, ANLN, ANXA11, ANXA4, ANXA5, AP2B1, APBB1, APLP2, APP, ARCN1, AREL1, ARF3, ARFGAP3, ARFGEF2, ARHGAP12, ARHGAP32, ARHGDIA, ARHGEF11, ARHGEF18, ARID2, ARID5B, ARL2, ARL5B, ARL8B, ARMC1, ARMCX1, ARMCX2, ARPC1B, ARPP19, ARRDC4, ASAP1, ASB1, ASCC3, ASH1L, ASNSD1, ASPM, ASPNAT, ASXL1, ASXL2, ATF2, ATF7, ATG13, ATG9A, ATOSA, ATOX1, ATP13A3, ATP2A2, ATP2B1, ATP5MC3, ATP6V0B, ATP6V1G1, ATP8B2, ATXN1L, ATXN7L3, ATXN7L3B, AUP1, AZIN1, B4GALNT3, B4GALT1, BACH1, BAG5, BAG6, BAMBI, BARD1, BAZ2A, BCAP29, BCL2, BCL2L11, BCL2L12, BCL2L2, BDKRB2, BECN1, BET1L, BFAR, BIK, BIRC5, BLTP2, BLTP3A, BLVRB, BNC2, BRD3, BRI3BP, BRWD1, BSDC1, BTAF1, BTBD3, BTBD9, BTG2, BTRC, BYSL, BZW1, C11orf58, C12orf76, C14orf119, C1orf52, C2orf69, C3orf62, CA2, CA9, CAB39, CACNA2D1, CACUL1, CAD, CALM1, CALR, CALU, CAMKV, CAMSAP2, CAMTA1, CAMTA2, CAND1, CANX, CAPRIN1, CAPZA2, CBLC, CBX4, CBX5, CBX6, CCDC102B, CCDC127, CCDC47, CCDC59, CCL4, CCNA2, CCNC, CCND1, CCND2, CCND3, CCNE1, CCNE2, CCNG2, CCNT1, CCNT2, CCSER1, CCT4, CD151, CD164, CD2AP, CD300A, CD44, CD46, CDC14A, CDC25A, CDC27, CDC37L1, CDC42, CDC42SE2, CDC7, CDC73, CDCA4, CDH1, CDIPT, CDK2AP1, CDK4, CDK5R1, CDK6, CDKN1A, CDS1, CDS2, CDV3, CELF1, CEMIP2, CENPN, CENPU, CEP170, CEP83, CERCAM, CFAP20DC, CFLAR, CGGBP1, CHAC1, CHD2, CHD4, CHD6, CHD7, CHD9, CHMP3, CHPF, CHPF2, CHPT1, CHUK, CIDEB, CIRBP, CKAP4, CKB, CKLF-CMTM1, CLASP1, CLASP2, CLCA1, CLCN3, CLDN12, CLDN4, CLMN, CLNS1A, CLPX, CLTC, CMTM4, CNBP, CNIH1, CNKSR3, CNOT1, CNOT12, CNOT6, CNST, COASY, COG3, COL12A1, COL4A5, COL5A1, COMT, COPB1, COPS7A, COPS7B, COQ5, COX20, CPEB2, CPEB3, CPEB4, CPSF6, CPT1A, CPXM2, CRAMP1, CREB1, CREBBP, CREBRF, CREG1, CRK, CRKL, CSDE1, CSNK1A1, CSTPP1, CTDSP2, CTNNB1, CTNNBIP1, CTPS2, CUL1, CUX1, CXCL5, CXCL8, CXXC1, CYLD, CYP51A1, DARS1, DCAF7, DCBLD1, DCBLD2, DCP1A, DCP2, DCTN4, DCTN5, DDAH2, DDB1, DDI2, DDOST, DDR1, DDX1, DDX21, DDX28, DDX46, DDX5, DDX6, DENR, DESI1, DHRS13, DHRS2, DHX15, DHX33, DHX36, DICER1, DLD, DLL1, DMTF1, DMXL2, DNAAF5, DNAH14, DNAJA1, DNAJA3, DNAJB4, DNAJC16, DNAJC24, DNAJC5, DNM1, DNM1L, DOCK6, DOP1B, DSE, DST, DUS1L, DUSP2, DVL3, DYNC1H1, DYNLL2, DYRK1A, DYRK1B, DYRK2, E2F3, ECHDC1, ECPAS, EDARADD, EDC3, EEF1D, EFEMP1, EFNA1, EHMT1, EIF2AK2, EIF2B5, EIF2S3, EIF3A, EIF4A2, EIF4G1, EIF4G2, EIF4G3, EIF5A, EIF5B, ELAVL2, ELL2, ELMO2, ELOVL5, EMC4, EMD, EML4, ENAH, ENDOV, ENGASE, ENTPD4, ENTPD6, ENTREP3, EOLA1, EP300, EPB41L2, EPB41L4A, EPC1, EPG5, EPN1, EPS15, ERICH1, ERLIN1, ERLIN2, ERMP1, ERN2, EZH1, FADS2, FAM110C, FAM111A, FAM120A, FAM199X, FAM234B, FASTK, FAT1, FBN2, FBXL19, FBXO3, FBXW2, FBXW7, FECH, FEM1B, FGD4, FGF2, FHDC1, FHIP1A, FHIP2A, FITM1, FITM2, FLVCR2, FN3K, FNBP4, FNDC3A, FNDC3B, FNTB, FOSL2, FOXK1, FREM2, FRK, FRMPD3, FRRS1L, FRS2, FRYL, FSTL1, FTCD, FUCA2, FYCO1, FZD6, G3BP1, GALNT1, GALNT2, GALNT3, GALNT7, GAN, GART, GATA3, GATAD2A, GATAD2B, GATC, GBF1, GDE1, GDPD5, GET4, GFPT1, GIGYF1, GLCE, GLI2, GLMP, GNA12, GNA13, GNAI3, GNAQ, GNB2, GOLGA1, GOLGA3, GOLGB1, GOSR1, GPAA1, GPATCH2, GPBP1L1, GPC4, GPR137B, GPR157, GPR25, GRAMD2A, GRAMD2B, GRB2, GREB1, GRSF1, GTF3C4, GUCD1, GUSB, H1-2, H2AC12, H2AC14, H2AZ2, H2BC9, H3C3, H4C3, HADHA, HAPSTR1, HBP1, HDGF, HDHD2, HEATR1, HEATR5A, HEATR6, HECTD1, HECTD4, HELLS, HES1, HEXIM1, HGF, HGSNAT, HINT1, HIPK2, HIVEP2, HK1, HLA-DQA1, HMGA1, HNRNPDL, HNRNPLL, HNRNPU, HNRNPUL2, HPS3, HS3ST3B1, HSD17B4, HSDL2, HSP90AA1, HSP90AB1, HSPA1B, HSPA4, HSPA5, HSPA9, HSPBAP1, HSPG2, HTT, HUWE1, HYCC2, ICAM1, IFI30, IFNGR2, IFT74, IGF1R, IGFBP3, IGFBP5, IHH, IKBKB, IL2RB, IL6ST, ILF3, INPP4A, INPP5E, IP6K1, IPO7, IPO8, IPO9, IREB2, IRF1, IRF2, IRF2BP1, IRF2BP2, IRF2BPL, IRS4, ISG20L2, IST1, ISYNA1, ITPR2, JAK2, JKAMP, JMJD1C, JOSD2, KANK2, KANSL2, KARS1, KAT6A, KATNAL1, KBTBD2, KCMF1, KCNN4, KCTD10, KCTD20, KDELR2, KDM6A, KDSR, KHNYN, KIAA0232, KIAA1328, KIAA1549L, KIF14, KIF1B, KIF21A, KIF23, KIF2A, KIF5B, KIF5C, KIFAP3, KLC1, KLF5, KLF7, KLHDC3, KLHL26, KMT2C, KMT2D, KPNA1, KPNA5, KPNB1, KRT18, KTN1, LAMC2, LAMTOR1, LAPTM4A, LARGE2, LARP1, LARP4, LARP4B, LATS1, LBR, LDAF1, LENG8, LFNG, LMAN1, LMF2, LMO7, LRBA, LRIG1, LRPPRC, LRRC1, LRRC41, LRRC47, LRRC59, LRRK1, LSG1, LSM11, LSM14B, LTB4R2, LTBP1, LY6E, LY6G5B, LY9, LYPLA2, MACF1, MACIR, MAFG, MAFK, MAGED1, MAN1A1, MAP3K21, MAP3K9, MAP4, MAP7, MAPK14, MAPK8, MAPK9, MAPKAP1, MAPRE3, MARCHF5, MARCHF7, MARCKS, MARK1, MAST4, MAT2A, MATR3, MAVS, MBD1, MBD3, MBIP, MBNL2, MBOAT7, MBP, MCL1, MDH1, MDH2, MDM2, MDN1, MECP2, MED1, METTL4, METTL9, MFAP1, MFAP2, MGA, MGAT4B, MGP, MIA3, MIB1, MICA, MIDEAS, MIDN, MIGA1, MIPOL1, MKNK2, MLEC, MLLT6, MMD, MME, MMP9, MMUT, MNT, MOB4, MON1B, MON2, MOSPD2, MRPL1, MRPS2, MRPS25, MRTFB, MSI2, MSL1, MSN, MTCL2, MTMR1, MTMR2, MTMR3, MYADM, MYB, MYC, MYL12A, MYO19, MYO1G, MYO5A, MYO5C, MYORG, N4BP1, NAA20, NAB1, NACC2, NAE1, NAPG, NARF, NATD1, NAV1, NBEA, NBPF1, NCAPD2, NCLN, NCOR2, NDC1, NDST1, NDUFAF3, NECTIN1, NECTIN3, NEMF, NET1, NF1, NFATC3, NFE2L1, NFIB, NHLRC2, NHSL3, NICOL1, NIN, NKAP, NKX3-1, NLGN2, NLRP1, NME3, NME4, NOC2L, NOL4L, NOLC1, NONO, NOTCH3, NPEPPS, NPM1, NPPC, NPTN, NR2C2, NR3C1, NRBP1, NRIP1, NSD1, NSF, NSMCE3, NSRP1, NSUN2, NTMT1, NTN1, NUCKS1, NUDCD1, NUFIP2, NUP153, NUP160, NUP210, NUP58, NUP98, OBSL1, ODC1, OGFOD1, OGFR, OGT, OOEP, ORMDL3, OSCAR, OTUB1, OTUD3, OTUD4, OTUD7B, PABPC4, PACC1, PAFAH1B1, PAFAH1B2, PAFAH2, PAG1, PALM2AKAP2, PAM, PAPPA, PARD6B, PARP16, PBX3, PBXIP1, PCDH9, PCDHA9, PCM1, PCMT1, PDCD4, PDE4DIP, PDE7A, PDGFA, PDGFC, PDHX, PDIA6, PDP2, PDS5A, PDS5B, PEDS1-UBE2V1, PEPD, PER2, PEX19, PFN2, PGAP6, PGLYRP2, PGRMC1, PHC3, PHF12, PHF3, PHIP, PHKA1, PHLDA3, PHLPP2, PI4K2B, PI4KA, PIAS1, PIAS2, PIDD1, PIGB, PIGO, PIGS, PIGV, PIK3CA, PILRB, PIM2, PINK1, PIP4P1, PIP4P2, PKM, PLA2G12A, PLA2G15, PLAA, PLAG1, PLAGL2, PLAU, PLEKHA1, PLEKHA3, PLEKHB2, PLEKHG4B, PLEKHM2, PLPP6, PLXNA1, PLXNB2, PML, PMPCA, PNN, PNPLA4, PNPLA6, POF1B, POLR1C, POLR1F, POLR2A, POLR2D, POLR2H, POLR2L, POLR3F, POLR3H, POLR3K, POPDC1, PPFIBP2, PPIG, PPM1K, PPP1CC, PPP1R11, PPP1R14C, PPP1R2, PPP1R21, PPP2CA, PPP2CB, PPP2R1A, PPP2R1B, PPP2R5C, PPP4R3A, PPP4R3B, PPRC1, PPT1, PRDM4, PRDX5, PREP, PRKAB2, PRKACA, PRKAR1A, PRKAR2A, PRKCD, PRKDC, PRKRA, PRORP, PRPF40A, PRR15L, PRR3, PRRC1, PRRC2B, PRRC2C, PSAP, PSAT1, PSD, PSKH1, PSMC2, PSMD5, PSMD7, PTBP3, PTCH2, PTOV1, PTPN12, PTPN3, PTPN4, PTPRF, PTTG1IP, PUM1, PUM2, PURA, PWWP2B, PXYLP1, PYM1, QKI, QSER1, QSOX1, QTRT2, RAB10, RAB11FIP1, RAB14, RAB18, RAB29, RAB40C, RABAC1, RABL6, RACGAP1, RAD23B, RAD51C, RAI1, RAI14, RANBP9, RAPGEF1, RARS1, RASA1, RBBP6, RBFOX2, RBL1, RBL2, RBM12, RBM12B, RBM14, RBM19, RBM22, RBM25, RBM26, RBM4, RBM4B, RBM7, RBMS1, RBSN, RC3H2, RCAN3, RCOR1, RDH11, RECK, REEP5, RELCH, REPIN1, REPS1, RESF1, REV3L, RFK, RFWD3, RGL4, RHBDD1, RHBDD3, RHOV, RIC1, RIC8A, RICTOR, RIF1, RIMOC1, RMND5A, RNF138, RNF149, RNF168, RNF187, RNF213, RNF217, RNF34, RNF43, RNH1, ROGDI, ROMO1, RPA2, RPL10, RPL19, RPL27A, RPRD2, RPS14, RPS25, RPS6KA3, RPS6KA5, RRAGA, RRAGD, RRAS2, RREB1, RRM2B, RSBN1, RTCB, RTL6, RTN4, RUSC1, S1PR1, SACM1L, SACS, SALL1, SBF2, SCAF4, SCAMP2, SCAMP3, SCAMP5, SCARB2, SCARF2, SCFD1, SCML1, SCRN1, SDC4, SEC22C, SEC23A, SEC23IP, SEC61A1, SEC61A2, SECISBP2L, SEMA4C, SENP5, SERINC3, SERPINA1, SERPINB9, SERTAD3, SESN1, SESN3, SESTD1, SETD1B, SETD5, SETX, SF3B1, SFPQ, SGK1, SGPP2, SH3BGRL2, SH3BP5L, SH3D19, SHANK2, SHISA5, SHPRH, SIK1, SIPA1L3, SIRAL2, SKI, SKIL, SLC11A2, SLC12A7, SLC15A4, SLC18A2, SLC1A4, SLC1A5, SLC20A1, SLC20A2, SLC25A12, SLC25A22, SLC25A3, SLC25A53, SLC29A2, SLC2A3, SLC30A7, SLC30A8, SLC35F5, SLC38A1, SLC38A9, SLC39A1, SLC39A14, SLC41A2, SLC44A1, SLC4A2, SLC61A1, SLC6A8, SLC71A1, SLC71A2, SLC7A5, SLC9A2, SLFN11, SLIT2, SMAD2, SMAD7, SMARCA4, SMC3, SMCR8, SMDT1, SMIM13, SMTN, SMURF2, SMYD5, SNCG, SNRK, SNRNP200, SNRPB, SNTB2, SNX16, SNX30, SOBP, SOCS6, SON, SORBS3, SOX5, SP1, SP3, SPARC, SPAST, SPATA2, SPEN, SPIRE2, SPPL2B, SPRED1, SPRTN, SPRYD3, SPSB4, SPTBN1, SPTLC2, SPTY2D1, SQLE, SQSTM1, SRCAP, SREK1, SRGAP3, SRPRA, SRRM1, SRRM2, ST3GAL5, ST6GALNAC2, ST8SIA3, STARD13, STAT3, STK11, STK33, STK35, STK38, STRIP1, STT3A, STX16, STXBP3, STYX, SUCLA2, SUCLG1, SUGT1, SUMO3, SUPT16H, SURF4, SVIL, SVIP, SYAP1, SYMPK, TAB2, TAB3, TACC1, TACSTD2, TADA2B, TAF7, TAOK1, TAOK2, TAPT1, TASOR, TATDN2, TBC1D13, TBC1D17, TBC1D20, TBC1D25, TBC1D9, TBCCD1, TBL1XR1, TBL3, TBP, TBPL1, TCF12, TCF20, TCF3, TCFL5, TCP1, TCTN1, TECTA, TENT5A, TEX261, TFCP2, TFG, TFPI, TGIF1, TGIF2, TGOLN2, THOC5, THTPA, TIGAR, TIMM13, TLE4, TLK1, TLN1, TM7SF2, TM9SF1, TM9SF2, TM9SF3, TMBIM6, TMC6, TMC8, TMCC1, TMED10, TMED2, TMED3, TMED7, TMEM121, TMEM123, TMEM127, TMEM134, TMEM161A, TMEM181, TMEM183A, TMEM214, TMEM245, TMEM250, TMEM258, TMEM268, TMEM43, TMEM59, TMEM87B, TMOD3, TMTC3, TMTC4, TMUB1, TMX3, TNFAIP1, TNFRSF10B, TNFRSF12A, TNFSF9, TNK2, TNKS2, TNPO1, TNPO2, TNPO3, TNRC6A, TNRC6B, TNRC6C, TNS2, TOGARAM2, TOMM20, TOP1, TOX4, TP53INP1, TPH2, TPI1, TPRG1L, TRAF4, TRAF5, TRAM1, TRAP1, TRIM33, TRIM35, TRIM37, TRIM44, TRPS1, TRRAP, TSC22D1, TSC22D2, TSLIG3A, TSN, TSPAN3, TTBK2, TTC17, TTC3, TTK, TTPAL, TTYH3, TUBA1A, TUSC2, TUT1, TUT4, TXLNA, U2AF2, U2SURP, UBA6, UBAP1, UBAP2, UBE2D1, UBE2QL1, UBE2R2, UBE2T, UBE3A, UBE3C, UBE4B, UBFD1, UBLCP1, UBN2, UBR3, UBR4, UCKL1, UHMK1, UNC13A, UNG, UQCRH, USO1, USP14, USP31, USP42, UST, UTP15, UTP25, UVSSA, VAMP7, VCAM1, VCP, VCPIP1, VDAC3, VEGFA, VEZT, VGLL4, VHL, VIM, VMA12, VMA21, VMP1, VPS13A, VPS13B, VPS36, VPS37C, VTA1, VTCN1, VTI1B, WAPL, WBP1, WDR82, WDSUB1, WEE1, WIPI2, WNT3A, WNT9A, WSB1, WTAP, XIAP, XKR8, XPNPEP3, XPO1, XPO6, XPO7, YAP1, YES1, YIPF2, YRDC, YTHDF1, YWHAB, YWHAG, ZBED5, ZBTB10, ZBTB14, ZBTB21, ZBTB33, ZBTB34, ZBTB39, ZBTB45, ZBTB46, ZBTB47, ZBTB5, ZC3H11A, ZC3H6, ZC3HC1, ZCCHC2, ZCCHC3, ZCRB1, ZDHHC12, ZDHHC23, ZER1, ZFAND6, ZFHX3, ZFR, ZFYVE1, ZHX1, ZIC5, ZMAT3, ZMPSTE24, ZMYND11, ZNF146, ZNF181, ZNF224, ZNF264, ZNF280C, ZNF281, ZNF326, ZNF367, ZNF43, ZNF532, ZNF580, ZNF622, ZNF627, ZNF697, ZNF827, ZNFX1, ZNHIT3, ZNRF3, ZSWIM6, ZW10
Column: oncotarget-08-96154-s004.xls-Targets-LG-IEN_vs_NM-Unnamed_2
Caption: were related to ‘microRNAs in cancer’, ‘proteoglycans in cancer’, ‘hepatitis B’ and ‘cell cycle’ (**Supplementary Table 4**)

Paper: PMC5707088 (part 16 of 17)
